Paper: PMC6771495 (part 2 of 4)
Source: Rummagene, which extracts columns of genes from supplementary tables. Genes are given as human symbols even where the study used another organism, and not in the table's order.

Column: PRCA-13-na-s002.xlsx-C-N-C_N_Master_tamoxifen-Unnamed_80
Caption: the localized change in abundance in the nuclear (Sn) or cytoplasmic (Sc) subcellular compartments (**Table S3**)  Supporting Information  Click here for additional data file
Genes (1486): CTCF ECE1 DLAT DRG1 SLC1A5 SRSF7 SYF2 FKBP11 ACOT9 PLEC SCAMP2 MRPS7 SEL1L EFTUD2 MRPL43 NDUFB7 SLC25A1 GRPEL1 PRPF6 EMC3 PURA CCAR2 SEC11A JUP EIF6 PARP1 RPL10 SLC22A24 FGB BCAT2 HMG20A DHRS7B MAOB DARS1 MTRES1 LAMTOR3 ALDH4A1 OR7D4 LSM4 PRKAR2A PSMB3 GET3 DCTN2 RAD50 AP2B1 NOP56 MYH10 MMUT TST MRPL37 OCIAD2 MYBPC3 ATP5PO ETFB GGCT LGALS3 GNS AK3 ARPC5L RAB27A ATP1B3 SIL1 ADAM10 CKB RBM3 HEXB RAB6A ATP5F1A RAD21 RAP2B NPDC1 FLNA EBAG9 PMPCA MBD3 RPL15 PLBD2 NUCLEOLIN SF3B3 BSPRY SMR3B KAT7 LRRC59 SNRPB2 CSTA SEC61B MUC5B H1-0 SNRPA RPL17 ZNF326 OAT SAFB LAMTOR5 AHCY SSBP1 ALDH3A2 RSL1D1 VIM RALA GALNT2 TMEM258 NDUFV1 SNRNP70 FAF2 DHODH NXF1 TOMM70 RPL8 ME2 MYO1C PLP2 CHTOP SELENBP1 DPM1 DDX46 TIMCC COPE TOR1A ATP1A1 RBM22 ATP5F1C LRRC1 MPP7 TMED1 FH SRSF1 RPL6 HSPA8 DCD EXOSC2 CCT2 PPIL1 CA12 GANAB RAB1A POLG2 GFM1 THRAP3 SLC25A12 EPCAM RNPS1 ACAD9 CPT2 ACTL6A TRMT10C MYH9 VPS35 MOGS TFAP4 P4HB ACADM L1CAM PRPF40A BASP1 TKT MRPL17 POLR2C RPS5 YWHAH TXNRD2 ALDH6A1 CAT RMND1 NCBP1 PRXL2A TRAP1 GNG12 NDUFB11 OGDH RAB14 CDSN TEX10 FKBP4 ARG1 RIDA SEPHS1 GNAI2 S100A9 KARS1 DDX27 SRSF10 HINT2 IPO5 ARPC2 ARPC3 DHTKD1 XRN2 MRPL9 SRSF6 MAN1B1 SSR1 GALC POLR2H RBM28 GLUD2 TMX4 PRPF4 B3GAT3 MYL1 TPBG AGR3 MT-CO2 SAMM50 GAA MRPL12 EMC8 CHID1 LAMTOR1 RAB9A RPL5 EIF5A ZMPSTE24 IMPA2 MRE11 COQ9 RAB4A MRPL22 VCL MANF SUMF2 BCL7C ATP6AP2 RPL13 HADHB RTN4 TOP1 COXFA4 SMARCA5 HDGFL2 FLNB SNW1 PRPF8 UBTF DAD1 ADAR NCAM2 TMEM192 CBX5 LYAR ACIN1 MRPL18 PRPF19 CFL1 NDUFS4 ARL15 GBA1 VAMP3 UQCRB ABHD12 SYT1 HNRNPL YIPF2 PYCR1 MRRF PLOD3 CLU SND1 SYPL1 PRKDC BAX MRPL44 PTGES2 ATP5F1D SOD2 SCRIB CYB5R3 PCBP1 PEX14 SPRYD4 DDX1 RAB10 LDB3 NCSTN MB ATP5PD M6PR EBNA1BP2 CASP7 CORO1B NPLOC4 PRDX3 HEXA GLO1 SMARCD2 APEX1 EXOSC4 FARSA IARS2 DCXR MAGOHB EXD2 NUP43 CCDC47 SFN PI4K2A PSPC1 HNRNPAB PRPF31 PSMA5 TOR1AIP2 NDUFA8 GOT2 ACTR1A BCAP31 SURF4 NAGLU EIF2AK2 RPL28 AP2A1 VDAC2 RBM14 MRPL13 FAM20B GLUD1 MRPL55 SNTB2 RPF1 HNRNPM DDX17 MAN2B1 BARD1 SEPTIN9 S100A13 COL6A2 MESD YWHAB EEF1D DNPEP MRPS26 NIPSNAP3A ACTR3 ITGA3 HNRNPU SARNP VTI1B GPR161 PSMD12 FKBP9 ALDH5A1 JPH2 TMED5 SHMT2 RAB3A S100A16 GDI2 SNU13 SUCLG1 CCDC90B TMEM63B RPL38 CAPZB CASP14 DLD HIBADH RTRAF SNRPD3 PTPN1 RPL27A DHRS1 SLC25A3 SAP30BP ERP29 SRRT RUVBL1 CASQ2 SYNCRIP MGST3 RPS13 MTA1 DSC1 MCCC1 AHNAK ERH POR LDHA SCP2 MRPS17 SARS2 ADPGK NDUFB4 HSPA1A RPL27 NME3 PDHA1 PRPF38A CCT6A FBP1 CLIC1 GNA11 STUB1 BSG NCBP2 PLOD2 NDUFAF2 PLD3 GIPC1 RBM10 PDCD6IP FLOT1 MACROH2A2 EPHX1 BUB3 MAT2B GALNS ITGB1 TFRC ELOC PGRMC1 PAICS SDF2 HNRNPH2 TXNDC12 CMC1 RPS4X PAK1IP1 UBXN4 LACTB SURF1 LIN7C HMGB3 LYN MUC1 GOLM2 CAND1 CYC1 KIF14 CCT8 MRPS31 ACTN2 PRDX4 SLC35A4 ARHGDIA CST3 ISOC1 IGSF1 LMAN2 SERPINA3 CYB5R1 ICAM1 SLC25A24 PRDX2 FKBP8 CSTF2 HTATIP2 MRPL46 DMD NOP58 DNAJC8 NSDHL EBP AGR2 ZNF207 COA3 SRSF3 GPRC5A P4HA2 MRPL39 CHP1 SNRPF RPL21 SF3B1 XRCC5 COX5B RDX RPN2 SERBP1 CD47 ETFA MRPL32 ARL6IP5 JCHAIN DDX42 MRPS22 FKBP2 ESYT2 TACO1 CPT1A H1-3 IVD PPIE LRRC47 SEC22B RPL7 CAV1 CISD2 NONO PSMB7 LSM2 RTN3 NCOA5 NOP16 USP39 PDIA4 CNP SREK1 CD2BP2 LPCAT1 GDPD3 ILF2 PPIF SF1 CD59 NUP62 ACP3 GNAS IDH1 ENO1 ENTPD8 SPTBN1 NPEPL1 SNRPE SCFD1 COIL KRT2 LEMD2 SUCLA2 MRPS27 RPL18A NOC4L TPM4 FIS1 HNRNPA2B1 ISY1 BANF1 ECI2 MPHOSPH8 EWSR1 MYBBP1A GAR1 RPS3 COL6A1 MFAP1 NDUFA9 NDUFS7 NHERF2 RMDN3 MISP HNRNPA3 DDOST PSMC2 OSTC H3C1 SRP9 COX7A2 RRBP1 MIF KRT18 TIMM22 LRPPRC DAZAP1 RPS15 LSG1 H3-7 CTSB ACTB PPIA TBL2 GOSR1 RPL30 TXNDC5 GFRA1 MED4 TPD52L2 SNX3 RPS23 BDH1 SMC3 SART1 RAB4B KATNAL2 CST2 SRP14 PKIB NXN ATAD2 HDAC2 GPR142 CHMP6 ABHD10 NANS ZNF185 PICALM CLDN7 FREM2 SNRPA1 DNAJC10 HSPG2 RAB5C PTRH2 EMC7 F11R DOP1A TGM4 VAMP8 DDX47 MCCC2 SEPTIN8 MATR3 FUT8 NDUFA10 RPS16 ZNF512B DBT ELAVL1 ACTR2 CCT4 SNAP23 IKBIP CHLSN PRDX5 DAP3 SGSH COX5A MYDGF PSMC6 ABHD11 PPP1R12A SF3B4 ERP44 MYOZ2 PRCP PRKCSH GLG1 TSLIG3B RPS26 TSFM HSP90AA1 DLST GTF2I PELP1 PNPO RBM39 AARS1 G6PD TPI1 RAB18 MRPS9 ACAT1 RPL11 SRPRB NDUFS8 NOP9 H3C15 MYL3 DAAM1 SLC6A14 AP1B1 PAF1 EPHB3 FEN1 NUDT21 MRFAP1 PSMD11 VAPB BAZ1B SSB TRA2A ARF4 BCAM ECH1 PGAM5 PCCB DES DSTN BPNT2 SLC44A1 L2HGDH SF3B6 STAU1 NDUFS2 FAM162A EEF1G GRWD1 ACTBL2 HIGD1A RPS12 RPL22 DARS2 POF1B HSDL2 SEC61G SAP18 ATL3 LSM5 RPS8 TATDN1 BAG5 HSP90AB1 CTNNA1 RRS1 ELAPOR1 FUCA2 ARL8B P2RX4 FAAH PYROXD2 ATP5PB PDLIM5 CKAP4 TOP2B PREB RPL35A EPB41L5 ALDH2 HADHA ZC3H18 LMAN1 GLB1 PHB1 AKAP4 H1-4 RPL23 EEF1A2 XTBD1 DNAJB12 MRPL45 ATP6AP1 COL9A2 PSMA4 SPINT2 TMEM65 HNRNPK PITRM1 TNNI3 TMLHE PA2G4 HNRNPH1 SELENOT NDUFA5 ARL8A XRCC6 DNAJA1 CDH1 ALKBH5 ANXA1 CTNND1 PSMB1 RPL31 PGAM2 MRPL53 ITGB6 TMEM179B SERPINB12 GADD45GIP1 TPRN POLR1C KPNA4 SBSN GNAI3 PKM RER1 MIA2 MRPL40 TOMM22 PSIP1 CS ANP32B MRPS18B NSF YWHAQ VAPA RBM25 CHD4 MYOF CALML5 STX3 BLMH NQO1 RMDN1 CPSF2 POLDIP2 TMED4 GUSB RPS11 HP1BP3 YARS1 PBXIP1 SRRM1 IDH3B RPL32 GOLPH3 DPP7 SPCS3 RAE1 RAB1B AIFM1 MRPL48 ARMC10 PHB2 STIP1 NECTIN2 RET RAB22A PERP CACYBP RDH13 SYNJ2BP DNAJC9 GPC6 PCYOX1L RPL7A MRPL38 DNAJC3 FTSJ3 GSTK1 PPIB POLR2G CPSF6 ARPC5 CHCHD1 DNAJA2 ERLIN2 MTHFD1 CDC50B ECHS1 TMED2 PPP1CB LSM6 YWHAZ CENPB CD63 LRPAP1 PSMA7 MRTO4 TMED9 LGALS1 ACO2 OLA1 STOM SOD1 PDS5B HDGF ACOT13 ERGIC3 CIRBP KPNA2 PSMB2 TCOF1 LRBA RBM8A NOP10 RGL1 PEX11B XPO1 MRPL1 PPP1R9B HNRNPD RRP9 CAPNS1 CDH2 NGDN ITGA2 CTNNA2 DDX23 RAB21 PRDX6 NUCKS1 HNRNPR MRPL15 CRYAB KRR1 SRSF11 ESYT1 DOCK6 PPP4C S100A14 C8orf82 BRIX1 GAPDH COX6C HSD17B4 ARCN1 DNAJC19 NDUFS1 RPS2 CD9 MRPL3 PRSS3 LAMP2 ALDH18A1 SRSF9 MAK16 PCK2 LGALS3BP LONP1 HDAC1 TPP1 CNPY2 MRPL20 NDUFB9 DDX6 PSMA6 GNL3 DSTYK PRSS8 FLNC POLR2E ALDH7A1 PDIA6 HNRNPF YWHAG APMAP TUFM BZW1 MTA2 PUF60 NENF LAP3 PTGES3 DDRGK1 P4HA1 FUNDC1 LSM8 DYNLL2 SKP1 SSRP1 SNRPD1 HNRNPC CBX3 SPTBN2 CISD1 HBB EMC10 VAT1 RACK1 RAP1B ACAA2 RSL24D1 EXOSC3 SCCPDH DSP ATP6V1B2 PSMC5 HDGFL3 GALNT3 CASK EXOSC6 SMARCD3 NT5E MAVS WDR74 COL6A3 SYNE1 OPA1 RPL24 HSD17B12 CCT3 PODXL S100A7 AGK ATP1B1 NDUFB3 CDC42 RPL10A SNRNP200 PARK7 CRNN MRPL27 EEF1B2 SF3A1 GOLGB1 DDX5 SF3A2 PSAP ATP6V1A FLOT2 LTF CLPB STXBP3 UQCR10 GSR RPS18 SMARCE1 KPNB1 RCC1 CD44 RAN H4C1 PUM3 COX4I1 SDHA PKP2 AP1G1 SEC63 SUPT16H PTBP1 ALDOA MRPL4 SRRM2 HNRNPUL1 FAM3C ATL2 EDF1 HMOX2 RUVBL2 TRA2B CD55 CALU RAB2A FABP5 ITFG1 SF3B2 CBX1 PRPF3 RAB5A TMEM256 RTCB CROCC VCP DHX9 AUH U2AF2 SNRPC EEA1 CYB5A RPS24 ARF6 LUC7L BRI3BP STX7 RPS9 RAB7A DHRS7 GATD3 PABPN1 ENPP1 CCDC51 HSPD1 ACSL1 RPS7 HYOU1 SSR4 CEACAM5 HSP90B1 SNRPD2 TXN MRPS35 ACOX1 NIPBL PSME1 FBL RDH11 CAST CHCHD3 ILF3 MYO1B ERMP1 KTN1 SDF2L1 MORF4L1 SELENOS CCT5 MARCKS NPM1 PSMA1 CTNNBL1 CKMT2 GALNT12 MYOM2 CYB561 TFAM RPL19 TPM3 TPT1 C1QBP YBX1 CKM MTHFD2 DECR1 CALR PCYOX1 RAB35 REEP5 TDRKH ATP2A2 KHDRBS1 GOSR2 FUCA1 UTP18 GNAQ NAP1L1 ASPRV1 SDHB IDH3A PGRMC2 EMC2 SLC3A2 THOC1 WDR12 TARDBP UQCRC1 EIF2S2 RBBP5 RPS28 DDB1 GOLGA2 TMED10 MAN2A1 NAPG NIFK EIF4A3 KRT1 MRPS10 GCDH MPST RAP1A LSR LMNB1 CTNNB1 SEPTIN7 STX6 LAMP1 PGD DNAJA3 PCNA DNAH2 ITGAV UQCRC2 RPL4 COPG1 VRK1 NDUFB6 YWHAE CFAP99 TRIM28 LRRFIP2 TMEM109 ACTG1 DNAJB11 HSD17B8 LNPEP SRSF5 SQOR ATP5F1B PPP2R1A LETM1 TNNC1 HS2ST1 GNA13 MYOM1 TMEM205 CRABP2 LSM3 TMPO TACSTD2 FUBP3 CYCS FIP1L1 CFAP20 CTSA PSMD13 NDUFS5 SCAMP1 MTCH2 RPL36 BCAS2 SLC25A11 SMARCB1 ERLIN1 HADH PRDX1 MECP2 NACA ALDOC GNB2 SPTAN1 UQCRH SCO1 RPL12 RPS19 UNC45A FUS IMMT THOC5 CD58 GTPBP4 TIMM50 ALYREF PDIA3 NHP2 COX20 NPM3 SEZ6L2 HK1 NIP7 MRPL41 PSMB6 RPS6 MAPK15 PIP OCLN GRN PKP1 H2AC21 ACBD5 SLC7A5 PMPCB UFL1 RAB11A LGALS7 PSMA3 STX12 POLR2D ATXN2 UGGT1 HNRNPA0 MRPS30 SPTLC1 LSS HCCS THEM6 SCARB1 EXOSC8 RALY ERGIC1 SUMF1 SEMG2 NDUFB8 BCLAF1 CSTF1 CEACAM6 CANT1 ERO1A PPT1 GLRX5 SLC25A6 EMD RRAS GCSH PPA2 TMX3 OXCT1 SPRR3 CD276 HMGB2 PON2 PRAF2 SIN3A H1-5 STX10 PWP1 CTSD LIG3 MRPL14 PABPC1 SFPQ INTS3 RPF2 CGN RPL34 CIB1 MRPS23 TMOD3 GLYR1 NNT NDUFS3 SLIT2 ISOC2 RPL9 PHLDB3 FDXR SFXN1 LAMTOR4 IMP3 MDH2 ACP2 MMAB RBBP7 NUMA1 SLTM SUB1 SCPEP1 TMED7 MMGT1 PEBP1 RAB3D PPA1 LUC7L3 PALS1 MRPL24 PFN1 SLC25A5 RNASET2 FUBP1 MYOM3 NUCB1 H1-2 H1-10 CYP1B1 PSMC1 HDHD3 TTC1 DPF2 SQSTM1 CLTA RAB25 DHX15 MRPS18A RPLP2 GRSF1 RALB TIMM44 AZGP1 ACAA1 TMX1 GBP1 HSPA9 CSTF3 GTF3C5 MLYCD RPS14 NDUFV2 VDAC3 POP1 FDFT1 MRPL23 PDHB CD81 DKC1 ATP5MG TOMM20 LMNB2 MRPL19 MYO18A DNAJC5 PNPT1 SUCLG2 RPL23A NFU1 VPS45 TIMM17B ATP6V0D1 LYPD3 MYO1D API5 GNB1 SYNGR2 CLPP RPN1 SF3A3 CANX MRPL11 SMC1A HNRNPH3 NOP2 NHERF1 RPL18 MAL2 HNRNPDL SLMAP SLC25A4 NADK2 NDUFA2 MRPS28 PSMB4 ACTN4 MYH14 STX4 MRPL47 AK2 MGST1 TMEM43 LMNA G3BP1 CDC37 MLEC HSPA5 DSG1 RRAGC ACADVL SCARB2 IER3IP1 ASAH1 DDX18 ALCAM PIGS ACTA1 GLA IDH2 RPS3A RRP1 UBA1 TIMM9 KRAS DEK MACROH2A1 MYO6 CSTB BCKDHA RPRD1B COX6B1 NIPSNAP1 RPL3 SLIRP ERLEC1 CYB5B CREB1 PACSIN3 SDCBP DAG1 SPOUT1 IDE ATP5MK PPIC FDX1 AATF SEMG1 DLG1 KHSRP SYCP1 RAB31 PSMA2 MCTS1 ATPAF2 RAB5B INTS11 TMCO1 PPL TAF15 CLTC REEP6 S100A8 SPCS2 ATP6V1E1 UGDH PSMB5 PIGK ABAT ACOX3 HACD3 GPD2 RPS25 XPNPEP3 HSD17B10 HSPB1 ACTN1 ASPH TTN LYZ SERPINH1 FBLL1 CTTN CALML3 CPSF7 EZR U2SURP CAPZA1 PGK1 MRPL58 TOMM40 AKAP8 PLS1 MRPL49 PNN VDAC1 LAS1L VMA21 SLC25A13 IQGAP1 EEF2 TOR1AIP1 LSM7 STOML2 MTDH PSMC4 RBBP4 MRPL28 GORASP2 RUSF1 GGH NDUFB10 RAB27B FAHD1 TRMT112 FKBP3 STATH HAX1 IST1 MYL2 CDK5RAP3 NAPA RPLP1 RPL14 RCN2 SIGIRR

Column: PRCA-13-na-s002.xlsx-C-N-C_N_Master_tamoxifen-Unnamed_150
Caption: the localized change in abundance in the nuclear (Sn) or cytoplasmic (Sc) subcellular compartments (**Table S3**)  Supporting Information  Click here for additional data file
Genes (2147): HSPA4 SNRPD3 HPCAL1 AK1 PSMD7 SF3A1 MRPL18 GLB1 SPINT2 TIMM13 CYB5R3 PDAP1 THEM6 HMG20A MATR3 SRSF7 LMNB2 ATIC MMUT EPB41L5 BRI3BP AKR7A2 FUBP3 CYB5R1 SMPDL3B CST2 JCHAIN PRDX2 SYNGR2 FBP2 VCL HAL SLC25A3 PSME3 TUBB8 SMC3 ACTL6A ATP5F1D PPIC TTR GOSR1 FLOT2 AKR1A1 GCDH RPN1 PDXK SPRYD4 MRPL3 SUCLG2 OGDH ARHGDIA NDUFA13 PFN2 BSG COL6A2 CTCF DBI GALNS GRPEL1 RPLP1 THUMPD1 FAM162A DDAH1 TMX3 ACIN1 GLRX5 AGR2 PDCD5 RBM3 HNRNPD PTCHD4 PSMD8 PIGK ACTN4 MTA1 TEX10 MRPL37 EIF3F UGDH DAD1 HINT2 EMD PICALM DSC3 THRAP3 HNRNPR MYH4 FKBP8 MYOM3 PPP4C RCC2 PABPN1 AUH NPEPPS ACP1 MTCH2 OAT NPDC1 YWHAH BAG3 RNASET2 CCT5 VAMP3 SAE1 CBX5 PGAM5 PPAT TOMM22 DMXL1 IMPDH2 LDHB SYPL1 SLC6A14 PDIA6 IVL MTHFD2 HINT3 OSTF1 PMVK ARPC5L COPS3 EIF4A1 RPL19 NOP2 DNAJC19 RACK1 ILF2 TPT1 SCAMP2 GPRC5A CTNNA2 ECHS1 CD81 PSMB2 TUBA1C ARL15 PSMD12 EIF3G CYB5B NDUFA9 WDR74 ATP5ME HP ASS1 CIB1 CRNN KIF14 NRCAM GLUL LRPPRC ERLIN1 MAT2A PHLDB3 ACOX1 EEF1D ESD RPS15A MYL3 PGAM2 ARRB1 CDC50B MDH1 TOP2B DYNLL2 MACROD1 LSR NDUFB7 DPP3 SERPINA3 RPLP2 TFG PAFAH1B1 PRMT1 PTBP1 PLPBP RPS14 HSPH1 HIGD1A EIF4G1 VPS29 MTX2 RAB22A SKP1 LNPEP AIP HDAC1 STX7 TFAP4 SRP14 MCM3 MRPS21 H1-2 PPT1 MAN2B1 PPIE SNX5 KYNU CLPP NT5DC1 TMED4 KRT6B MYDGF DNAJB1 COA7 RPS16 CEACAM5 MT-CO2 OR7D4 MMGT1 RRS1 CD276 MRPL21 GPD1L APOA4 PEX14 LARP7 PATL1 TXNRD2 LETM1 MRPL47 BOLA2 UQCRB VDAC1 MRPS34 ARCN1 SLC25A24 MAPK15 PTPRF GATD3 RRBP1 HNRNPA2B1 CPT2 H1-4 FKBP4 TP53RK TRAP1 MRPL53 KHDRBS1 CPOX DHX15 RPS6 PAPSS2 LSM6 RABIF NAXE SYNE1 RPS26 GLG1 DHRS7B MYG1 ARFIP1 SMARCB1 ARL6IP5 TMED9 SLIRP PLIN4 NPEPL1 MAN1B1 UNC80 ERO1A GALC GOLM2 LEMD2 PPIH PSMB5 HSPD1 DSC1 MB SFTPA2 RARS1 OPA1 MRPL22 BCAS2 PQBP1 NOP9 PKIB ATL3 KNDC1 DDX5 TMX4 LAMTOR4 RANBP1 SYCP1 TIMM9 CEACAM6 RPL21 LSM1 S100A14 TRMT112 RHOC ATL2 ADPGK UQCRC1 TOR1AIP1 SRP9 PUDP TMEM109 NENF STX12 SDHA NDUFB1 LMAN2 TPM4 WDR12 SRRM1 MARCKS PPP1CC EIF3J USP5 CNBP HDLBP CASK PSMD13 NFU1 MRPL14 EMC8 NOL3 ATP6V1A MAOB ZC3H15 CORO1B PCBP1 PCNA ATPAF2 PPP2R1A OTUB1 HNRNPC COPG1 RPS25 RPL14 ESYT2 RAB2A CZIB ENO2 ARF5 NDUFB6 HK1 PNP COL6A1 CCDC90B HIBADH LSM14A HEXA HAUS3 ALYREF MIEN1 RPL13 DDX1 GSTZ1 KRT18 YWHAZ CKB POLR2G PGK1 PHGDH PUM3 GNA13 STC2 SPTBN1 NDUFS5 MRPL48 SFPQ ALDH9A1 METAP1 ILF3 HNRNPUL1 RPL27 SURF1 NANS MAK16 RPL37A ITGB1 U2SURP GOLPH3 RPF2 RRAS KIF5B CAP1 IKBIP CDC42 ATP6V0D1 EIF4A3 FBLL1 RTN4 DCPS SUB1 NDUFS8 SPAG7 HADHB NLRP9 ADK DNAJA3 PPP4R3B SPCS1 SPRR1A HSD17B12 GNG12 UROD CD2BP2 SUCLA2 FIS1 PRCP RPL17 COXFA4 PRSS8 SSR1 MOGS MYH9 GPI TRA2B SNRNP70 TFRC PGAM1 LSM3 COMT CGGBP1 H1-3 PRMT6 NT5E PSME2 B2M MORF4L2 MRPL46 PNN SCRN1 TACO1 AIF1L PLEC PSMC2 LONP1 VCP KRT1 GID8 S100A3 PSMA1 SMU1 GABARAPL2 PNPT1 TIMCC FTH1 TACSTD2 SUCLG1 SELENOS PSMD4 NDUFV2 PCYOX1L PPP2R5E CALML5 U2AF2 PGRMC1 EIF4B MYO6 MACROH2A2 MTOR BID BPIFA1 RPL23 SELENOT RAB5A UQCRQ ARPC5 MRPL13 RPS15 PSMD10 WDR1 RAB32 SNRPD2 ACTG1 UBXN4 MRPS23 SCPEP1 NDUFB9 ZYX CRIP2 SKIC8 TSFM KLHL22 LAMTOR3 CYRIB ATP5F1A PLOD3 CD44 SCAMP1 RBBP5 WARS1 SMR3B SETX MRPL24 EMC7 PLP2 DPYSL2 BCAP31 TPP1 MRPL20 NUMA1 RAP2B YIPF2 SDCBP PRPF4 NPM3 HDHD3 STAU1 HAX1 STMN1 GLUD2 GOLGA2 FTO HEBP1 PRKAR2A ATP1B1 CTNNB1 COX6C TXN XTBD1 PPIL3 RPL6 PRKCSH PHB1 VMA21 PSMG1 SEPTIN8 MRPL40 MTPN CKM C1QBP SLC35A4 TOMM70 MDH2 CAND1 TSPAN15 UBE2L3 UBFD1 COPZ1 DNASE2 DUT TGM3 PRH1 DHX9 EEF1B2 PLD3 SSRP1 PRPF31 APMAP FAAH HNRNPH1 RDH11 SEPTIN7 PEX11B MRPS28 M6PR HNRNPF LXN BAZ1B MYOZ2 GFUS HSPA5 NUCKS1 DES RO60 MPZL2 FGB GLRX3 PMPCA CA12 MRPL43 ERG28 CCAR2 SNU13 MGST3 PTRHD1 ABHD12 EZR TUBB4A H2AC21 RAP1B SRRT RPS3 CTSA TBL2 MRPL50 FH AZGP1 DSTN EPHX1 LPCAT1 COA3 PLCB3 ACO2 RPS9 CNPY2 PCYOX1 ABHD10 MREG NGDN PPA1 CDC5L RBM10 TBCA DDX18 NDUFAF2 PTMA TOR1A LAMTOR5 RPL23A LRRC1 RPS19 CAST ASF1A SERPINH1 FUBP1 SNRPA1 ETHE1 GPD2 EXOSC8 EEF2 DSP GNAI3 NOC4L FAM20B LRRC47 RTCB TRAF3IP2 DCXR YARS1 ISOC1 ALDH5A1 GRSF1 MRPL49 MRPL39 LGALS3BP MCCC1 SORT1 ACAD9 ANXA4 ERLEC1 DDX6 RPS28 PSPH GSTP1 TBCB GMFB CDC37 G6PD GNAQ FIP1L1 CISD2 UFC1 CENPB PHB2 RPN2 PSMA7 PFDN2 DNAJB12 DECR1 RPA2 EDF1 LRRFIP2 TRIM25 ZNF185 B3GAT3 PDE6D ELOC RNPS1 CTTN NONO FDPS FABP5 MAN2B2 KHSRP PSMB3 EFHD2 CUTA FUCA1 VPS28 ARHGAP1 CMC2 SLC3A2 DCTN3 MISP CALR KARS1 SURF4 DNAJC9 RAD21 FAF2 POLR2E CORO1C GSTK1 GTPBP4 CFL1 HACD3 PAFAH1B3 NCBP1 PEBP1 ATP6V1B2 RPL3 CLTB PEPD PSMG2 FDXR DNAJA2 ADPRS AP2B1 CLNS1A RAB10 ARF6 LGMN NCBP2 VPS35 SF3B4 DLD TPD52 AKAP8 RPL7 COPB1 SCFD1 ERH MBD3 RAB4B ADI1 ATP6AP2 CTSB EMC3 S100A7A LGALS3 RPS18 ALDOC TUBB3 MTHFD1 ACTN1 TMEM179B NDUFS1 TXNL4A PIGR BCAM PRPF38A BCKDHA POLE3 TSPAN6 PSMC4 TARDBP PCBD1 HSD17B8 MYH10 EIF4H SCCPDH RPS8 PIP4K2C MRPL32 FLOT1 GNPDA1 MRPS18B SNTB2 ACTA1 MRPS31 SRSF5 MIX23 AGMAT HNRNPA0 SMS LDHA CD9 HMOX2 SMARCA5 GOLGB1 DTD1 PGM2 TMX1 SH3GLB2 RPL27A MRPS35 UBE2K EMC2 BDH1 AP1S1 RAB3A CDSN ELAC2 STX10 SLC44A2 APEH RRAGC DAAM1 LSS EIF3D FUS SERPINB12 ADRM1 PRSS3 GRB2 BCCIP ANXA6 TXNL1 SRSF10 RAD50 FARSA MFAP1 GAA FAHD1 GFM1 ITGA5 ALDOA DDX39B UBE2V2 PALS1 KPNA2 PHF5A NOP58 RAB7A SF3A3 CROCC MYO1D STIP1 ECI2 GUSB IVD MRPS27 HARS1 HSPA8 SEC13 CANX GPC6 TUBAL3 MECR S100A16 RPL30 RBM8A RAB11FIP1 TMED2 SOD2 L1CAM EEF1A2 SLMAP RAB4A DCPH1 MAL2 AIMP1 NSDHL ALDH3A2 SRI LUC7L ATP5F1C DNLZ USP39 ELAVL1 GAPDHS ACSL1 HMBS C9 RPS23 PCK2 CTBP1 RPL15 IDH2 WWOX MCM7 CARHSP1 MRPS33 NME1 SSR4 CCT8 LYRM4 PUF60 PIP TMPO ANP32A RTRAF CD47 MBLAC2 RALB LMNB1 UGGT1 CAV1 ALDH4A1 ETF1 AGR3 COX5B ATP5PD POLR2H VMA22 SDHB RHOA MRPL27 EFTUD2 HARS2 BSPRY DNAJC5 NDUFV1 NDUFS4 ACOT13 HMGB2 PDCD6IP PRPSAP1 SREK1 COPB2 H3-7 ATP5MK DLG3 NAP1L4 HDDC2 PBXIP1 OXSR1 SCAND3 YWHAB CAT SPRR1B ANP32B GNPNAT1 SAR1A P2RX4 TCOF1 IGF2R SSB XIRP1 NUDT5 GAPDH DAP3 CSRP1 TOP1 S100A10 CPNE1 SNRPB2 TOMM40 FDX1 EIF4A2 DNAJC10 LRRC59 SAP30BP NACA PYCR1 COPS7A RPL18A TFAM ZNF787 TMCO1 PTGFRN VAT1 HTATIP2 NIT2 SFN DOCK6 SARNP TST PRPF3 RBM25 ASPRV1 ACADVL ENTPD8 MRTO4 XPO1 AHCY GLO1 ATP2A2 RBM28 PMPCB PLBD2 LTF MAGOHB APEX1 MPST GOSR2 CTSD ITGA2 CARS1 MYOF ATP6V1F SUMF1 CCT2 RAD23B SUPT16H PYM1 BAG1 TSLIG3B SARS2 NDUFS3 NXF1 HS2ST1 MRRF REEP5 ACBD3 FKBP3 FKBP9 SQSTM1 PSMB1 TAGLN2 RPL35A NAP1L1 SLC25A13 RPS4X FDFT1 ACOT9 ACAA1 MRPS7 DHTKD1 RAB6A TIMM17B TJP1 UQCRH PACSIN2 IDH1 HDGF TMED5 ARG1 EIF6 FECH TOR1AIP2 ABHD11 COA6 COPS7B RPL22 CCT3 PRKDC ALDH1B1 CD55 NAPG PI4K2A MED4 CAPZA2 SDF2L1 HBB CLDN7 RIDA SPR NFS1 PLS1 EIF5 UBE2V1 MRM3 JPH2 LYPD3 PSMA4 HINT1 PSMA5 RPS5 MARCKSL1 ISY1 RAB11A FUNDC1 MYL2 PURA MRPL58 MRPL19 GNAS PAICS PGP TNNC1 MRPL45 PODXL HNRNPAB NAGK EXOSC6 EPCAM CTNNBL1 ATP8B3 SHMT1 CAPRIN1 RAB25 NIP7 NOP56 CPSF2 MPP7 TNPO1 GAR1 LSM4 EIF5B IPO5 PEA15 PFN1 NCSTN TUFM PPP1R9B SNRPC MYCBP NHERF1 PELP1 ACAT2 KLC1 S100A8 SEL1L EYS TNNI3 NAPRT LAMP2 ACTB AGK CPNE3 IMMT TRIM23 GORASP2 RPL24 RAB27B RAB21 IDI1 PPL AKR1C3 MRPS26 AATF NDUFS2 SEC63 ALDH7A1 HTN1 LYN CHD4 SIGIRR COQ9 FLNC MCCC2 ALAD CGN CHTOP MRE11 MCM6 PYCARD UQCR10 HNRNPK GTF3C5 BAG2 MPG SLC7A5 SF1 NUDT21 DEK PURB NUCLEOLIN SLC25A4 ZMPSTE24 CLIC4 CSE1L G3BP1 SH3BGRL3 NAMPT PSMC6 PDLIM1 CSNK1A1 ITFG1 TXNDC5 ATP5F1B CRELD2 TMLHE EBNA1BP2 DCTN2 CFAP20 STRAP CANT1 NKPD1 PSME1 DARS1 PERP RPL8 AHSA1 L2HGDH TARS1 HAT1 FUT8 SART1 RAB14 MRPS17 NDUFB8 YWHAE TIMM44 RAD23A MTA2 NPC2 ACTBL2 RPL31 NDUFB10 PPIB PIR LGALS1 TGM4 ZRANB2 ACOT7 SF3B5 UBE2M KPNB1 RABL6 RBBP7 SCARB1 CCT4 RHOG PDF SCP2 LAMTOR1 SLC25A1 NIPSNAP1 CREB1 RCN2 MRPL23 THYN1 CTBS SEMG1 BAG6 TDRKH ELAPOR1 RDX TXNDC12 THOC6 PCMT1 RAB1A CPT1A CHLSN GLOD4 NAGA PDP1 POF1B NR2C2AP SUMF2 TMEM167A EEF1G ARF4 GAN COX7A2L ACADM UTP18 ANXA7 CAPNS1 PSMD14 RRP1 NHP2 NMNAT1 RAP2C OSTC PITRM1 PFKP CALU TXN2 STX6 CRABP1 DLAT FBL DHRS1 RAB3D PGRMC2 NSF PNPO MYOM2 CYCS POLR2D ACAA2 HPDL TRNT1 GCSH MRPL1 SMC1A BUD23 PTPA SND1 DCUN1D1 CASQ2 PRPF40A NCOA5 ABRACL PRDX3 DHRS7 GFER CYB5A PRPSAP2 SNX3 FGG RAB31 PPIL1 NPM1 HYOU1 MRFAP1 ATP6AP1 TRAPPC3 LSM5 MYBBP1A PSAP A2ML1 PON2 CIRBP ACOX3 IDH3A SPTBN2 PIGS EXOSC3 PDZD11 TUBB STAT1 HSP90B1 MRPS22 ERGIC3 TMEM43 MCTS1 SSBP1 CPSF6 MUC1 RBM14 PARK7 MRI1 CAPZA1 MRPS10 XRCC5 SPCS3 H1-0 SEMG2 FUNDC2 MYH2 GNB2 COX4I1 SCRN2 UGP2 CSDE1 RALY EPPK1 ABCC8 HEXB SNRPF PREB MVD CACYBP NT5C GNL3 CLTA CCT6A S100A11 SOD1 SLTM MLPH BAX ENPP1 SERPINB4 CPSF7 PYROXD2 PDIA4 GALNT3 GNB1 TOLLIP LAMTOR2 BPNT1 H1-10 ENY2 HDGFL3 KRAS RAB5B PSMB4 DPM1 TRIQK KAT7 PRPF8 DNPEP MRPS18A EXD2 DDOST NCS1 C8orf82 SH3BGRL BUB3 AHNAK SYT1 CEMIP2 CLU PRDX1 BTF3L4 ENDOD1 TGM1 VTI1B PITPNB RRP9 ZNF326 CNDP2 PDIA3 ARL8B ITPR3 POP7 IARS2 MAVS CSTF1 DPP7 SEC22B AP1B1 CTNNA1 ABAT CTPS1 COL6A3 ME1 GOT2 SORD UQCRC2 GSR FLNA FASN ICAM1 PTPN1 DDX47 ACAT1 ACTN3 SRSF6 MCM2 TMED1 MVP NUCB1 HNRNPM NDUFB11 MLEC NNT RWDD1 CTSH AKAP4 GNAI2 ME2 DTYMK RAB9A EXOSC2 EIF2AK2 MPHOSPH6 PGM3 GGCT TPD52L2 ACBD5 ADAM10 POLR2C MYL1 VDAC3 ETFA HNRNPU TUBB4B H3C15 FANCA SVIP ARPC1B CRK NARS1 PRKRA WDR77 MACROH2A1 NOP10 RET CCDC51 ERP29 RPL36 RBM22 PPP1R7 SPRR3 RPL12 VAPB NDUFB4 IST1 FLNB CD63 FTSJ3 RAP1A HAGH MCFD2 BLVRB DSTYK GALNT12 LAMP1 P4HA2 CHP1 RAB18 ECH1 GSDMA VBP1 S100A13 CLPB BZW1 GRHPR DNMT1 MRM1 SPTAN1 PFDN4 UBE2I CLTC CDK5RAP3 TKT STARD10 GMDS MIF PTGES2 PTP4A1 KDM1A MSTO1 DCAF7 UBTF PGD GDPD3 C3 SMIM5 AIMP2 FTL RAN MRPL28 SF3B2 MRPS30 THOC1 UPF1 CHMP4B CHCHD1 EIF2B2 CHMP5 TALDO1 CD59 NDUFB3 MRPL2 DMD SRM ECE1 COX5A ANXA1 DDX42 MRPL17 SGTA UNC45A SNX6 CBR3 AARS1 APCS ARL1 DHODH MYOM1 PPM1A ASAH1 SDHAF2 BASP1 ACTR1A SAP18 ANXA3 IGSF1 ZNF512B VAMP8 EMC10 PSMD1 ATP6V1D FARSB CELSR2 MYO1C PIP4P1 SYNJ2BP RPL5 GLA VAPA KTN1 TOMM20 PPA2 LARS1 FAM3C CS VPS45 PDCD10 TPRKB PSMD2 PLOD2 UBQLN1 RPL10 PSMA2 REEP6 SEC61B NPLOC4 CKAP4 CST3 DSG1 ALCAM BCLAF1 ANXA5 GIPC2 LYZ EEA1 DDR1 HMGCL XRCC6 ACADS PSMC1 CA2 ATP5PB OXCT1 ARL3 TMEM65 GPR161 H4C1 PRAF2 SLC44A1 RPL11 ELOB FBP1 COPS8 ARSA COPS5 HNRNPH3 DST CKMT2 PFDN5 HNRNPDL GNS STUB1 HTRA2 SART3 ACTR3 MTUS2 DDAH2 DDX27 IARS1 RMDN3 PDHA1 PSMC3 ALDH2 HDGFL2 MAT2B MLYCD PKP1 ACTN2 ENO3 PRMT5 MTDH G3BP2 YBX1 UBA1 GBP1 S100A7 API5 GDI2 HSPA9 PREP RPL4 RPP40 CHID1 PPP1CB CFL2 GATA3 RPL28 PAIP1 PRDX5 SDSL DCTPP1 YWHAQ ATP5MG PCBD2 PRDX6 P4HB GANAB LMNA TTN PFKL BCL7C ADAR CRABP2 LUC7L3 TMOD3 FKBP11 CBR1 PAM16 VIM SERPINB3 HP1BP3 RPL9 CCDC47 HSP90AB1 RPF1 CRYAB HMGB3 SNAP23 FAM241A MYO18A HSPA1A CST1 THOC5 APOD PRKAR1A CREG1 BRIX1 NQO1 RAB35 TPK1 PPM1G BLMH TNFAIP8 PPP1CA SET RPS11 MRPL38 COX7A2 SAFB DMBT1 DRG1 DENR HCCS PPIA CSTA CSTB CNPY3 PTRH2 PSPC1 MAP4 OLA1 NME3 PLIN3 ATP6V1G1 PDS5B ZC3H18 COPE RAB27A SPCS2 PPP1R14B PTGES3 FKBP5 RHOB NDUFA2 SUOX DLST BLVRA SCARB2 FREM2 LLPH CALML3 ACP3 DDB1 PPID PITPNA SRP68 SCRIB SRP54 TMEM205 EPRS1 SNRPE PPCDC RPS7 RPS2 RSL24D1 TAF15 RRAS2 KRT2 ALDH6A1 SMARCE1 COX20 RUVBL1 GLUD1 MRPL15 CEP192 ARPC3 DNAJC3 ANXA11 SRSF3 DBNL PCCB RNH1 EIF2S1 ISCA2 F11R CHMP4A LSM7 PUS1 ZG16B SBSN RBM39 NDUFA8 ARFRP1 RPRD1B DNAH11 GOT1 MAPRE1 CLIP1 RAB1B CAPN1 DPF2 LSM8 DDX46 COIL MAPK3 FEN1 PSMG3 SHMT2 NAPA PFDN1 GLYR1 TIGAR CPPED1 SRPRB PSMB7 PAF1 PSMD9 IGF1R SNRNP200 RPA3 HADH ERGIC1 NDUFA10 KLK3 ERLIN2 RBX1 ZNF207 RIMS4 LSM2 MRPL11 ITGA3 S100A9 CNP SMARCD2 TMEM192 MRPS16 EIF3K NIFK NUTF2 PSMD11 INTS3 LIN7C PSMA6 H3C1 CBX3 NOP16 STXBP3 CTSL UBXN1 PPIF CDH1 MCM5 DNAJC2 CHCHD3 RCC1 LAS1L MYO15A BANF1 SEC11A RBBP4 SRRM2 ALKBH5 PAFAH1B2 AK2 LDB3 DDX23 BCAT2 RFC4 GADD45GIP1 CLDN3 PABPC1 CCT7 SLC25A6 RPL34 ACTR2 GMPS ASPH PPP1R12A ENO1 NHERF2 PKP2 LIG3 SLC25A12 ESYT1 PHPT1 PSIP1 HSDL2 MMAB TIMM50 DCD GPX4 PRXL2A BTF3 TMED3 HSCB TXNDC17 IQGAP1 LRRC15 NCAM2 PIN4 DLG1 TTC1 DKC1 GET3 EIF3I TCP1 TMEM256 RPL10A METAP2 MRPS9 IER3IP1 RPS12 TMED10 CCAR1 BUD31 SPOUT1 XPNPEP3 DDX17 PCBP2 LACTB2 DARS2 ARL8A EXOSC4 SEPTIN9 RPS13 SF3B3 STOM MGST1 ACP2 TMED7 OCIAD2 PSMD5 RAB5C RPS29 HNRNPH2 CYB561 SRSF9 PPP5C SNAPIN HLA-A LTN1 HIBCH ARMC10 GFRA1 MANBA KPRP STATH PSMD6 HNRNPA3 LGALS7 SNRPD1 PMM2 RTN3 MORF4L1 AK3 GTF2I CLIC3 HSD17B10 AGA EIF2S2 CASP14 TUBB6 MPHOSPH8 KIAA1671 IDH3B SYF2 EBAG9 PSMC5 RAE1 SERBP1 CYP1B1 CMPK1 SNRPA GALNT2 MRPS15 SCO1 GGH NADK2 CSTF3 SLC25A11 HADHA POLDIP2 MRPL44 CYC1 NAA50 RPL7A MGME1 GBA1 GSTO1 ARPC2 PRDX4 PRPF19 MAN2A1 CMC1 FKBP2 CAPZB HEBP2 ERP44 TAX1BP3 ALDH18A1 PDLIM5 ITGB6 RPL32 NAGLU RMDN1 ATP1A1 KRR1 DAZAP1 PSMB6 DAG1 TWF2 STX3 MESD PSMA3 DNAJB11 UFL1 NCBP2AS2 HNRNPL MRPL41 RPS20 ATAD2 MRPL4 IMP3 GSTM3 MAPK1 DBT LACTB ETFB CDH2 REXO2 PWP1 GSS NECTIN2 SRSF1 NDUFS7 TSN ERMP1 MSRA CD46 HSP90AA1 KATNAL2 NDUFA5 MTRES1 PACSIN3 DNAJA1 EIF4E TPD52L1 PARP1 RBP3 YBX3 PDHB XRN2 SEC61G GRWD1 YWHAG JUP SIL1 CTNND1 TRIM28 PA2G4 CSTF2 VDAC2 NINJ1 TPBG CD58 RPL38 RSL1D1 SYNE2 HPRT1 POR ATP5PO TRA2A RPL18 PYGB EWSR1 HSPG2 TIMM22 USP7 FUCA2 SRP19 SLC1A5 VRK1 NT5C2 AP2A1 SRSF11 ITGAV MYL11 SNW1 BCAP29 MRPL55 SAMM50 NIF3L1 ATP6V1E1 STOML2 PKM MANF SELENBP1 HSPB1 RPS24 GRN DYNC1H1 RUVBL2 CISD1 AIFM1 TTC19 S100P ISOC2 MYBPC3 H1-5 LCN1 POP1 HSD17B4 KPNA4 IMP4 MCM4 NHLRC3 NUP43 RPP14 ITGB5 ATP2B1 APRT POLG2 SDF2 IDE SEPHS1 DNAJC8 RPS21 EBP SIAE CD99 TRMT10C SF3B1 RDH13 DNPH1 SDC4 PARD6B LYAR PGLS CLIC1 GMPR2 MYH14 MRPL12 GIPC1 DDRGK1 LHPP NUDC LAP3 TPI1 SQOR SLC25A5 PYGM LRRC10B SYNCRIP RAB13 SFXN1 GPR142 ARL2 FXN SGSH HDDC3 SF3B6 SPTLC1 ISG15 P4HA1 ANP32E CHMP6 ATP1B3 SF3A2 CBX1 TWF1 TATDN1 STX4 RMND1 LRPAP1 COX6B1 BPNT2 NIPSNAP3A MTHFS PRPF6 MRPL9 GNA11 OCLN SEZ6L2 TPRN COPS6 MUC5B RPS3A LSG1 MRPS6 MCAT STX8 MYO1B LMAN1
